Paper: PMC4039223
Gene lists read by software from the paper's tables and supplementary files (Rummagene). Names were converted to human gene symbols, whatever the organism studied; row order is not kept.

Column: oncotarget-05-1452-s001.xlsx-TS3_All_Mutations-Unnamed_2
Caption: samples collected at the Preston Robert Tisch Brain Tumor Center at Duke University (Supplementary **Table 1**)
Genes (1573): ERMAP OCA2 POU3F1 LMNTD1 ANO4 APOB SLC12A2 CNOT4 UBE3A MASP2 ANKLE2 PTEN PXDN FGFR1 FBXO40 CEP135 CXCL13 CACNA1C TMTC2 FAM131B ABCA2 ERCC5 SI BRD1 RASSF10 LSG1 DIPK1B EMB PUS7 PDE4B GATB BCL11B USP9Y TRIM60 RGL3 ADGRB3 MLIP CRCT1 F13A1 PEG10 PLA2G2E SBK2 FES SPTBN1 OIT3 ARHGAP5 GDF9 FNBP4 IGF1 CSMD2 CLPP OR2T8 CPN2 SIAH3 ZNF652 STOM FFAR2 SRCIN1 ZNF560 ANKRD35 KIF21A MYH15 ITGBL1 PCDHGA11 IL1R2 SYNE3 CARMIL1 EZHIP CFAP157 OR6N1 CYP11B1 KLHL1 PTPA DNAJB1 C1R CBX2 GNAT3 CDC20 NOAZFP OR14I1 SEC16A FAM120A EVPL HLA-DRB5 CCDC149 IFT140 SCAF11 RELN PLEC PROKR2 C1QTNF4 ZNF674 TULP4 XKRX PAG1 FLT4 UBAP2 SZT2 CNTNAP2 KIF18B ZMAT3 MSN EPYC SLCO5A1 SYT1 TSPAN31 ASTE1 PIEZO1 GRIP1 NCF4 IPO13 KDR RYR2 FAR1 VRK1 RUFY1 CLIP4 LAMA1 TGM5 CHRNA4 GPLD1 EIF3B TBC1D30 ZNF132 CTNNA3 ANKRD10 OR10G2 TEX2 SLC5A7 SUMF2 RIBC1 GLRB BCAR3 BRD10 SF3B3 POLQ CASC3 ATP1A2 CIP2A HIPK3 KCNS3 TNS1 AP3B1 AMER2 PRDM16 SAMD9 ICE1 RRAS2 BMI1 ARMC3 PPM1D MEPCE SLC12A5 BEX5 GCSAML OXSM ODAD2 TEKT4 RPL6 HTATSF1 SLC38A11 KDM5D SYNE1 MUC4 HOXB3 EIF3I ZNF831 NUMB ADAM7 ITPR1 SPIRE1 ING1 ZNF45 ANPEP MFN1 ACAD10 TRO SCML2 GRB10 SHCBP1L OR52E5 YLPM1 ATRX URI1 KIR3DL3 DYNAP SPAM1 PCDHA9 ALOX15 ZMIZ1 ZCWPW1 ICAM5 ASCL4 EPHA3 SLFN12L LRRC3 IKBKE IGSF6 VIPR1 CCDC77 HCN1 ADGRE1 OR51A7 C10orf67 ETNPPL PML MRPL33 SLC25A24 TERB2 PDGFRB OR52A1 SLC49A4 SNTG2 OR2AJ1 PCDHA6 C16orf78 OR4D5 GSDMA CHODL SIDT1 HPX MYT1L MON1B SYDE2 SPAG17 MIA2 PASD1 VDR MUC16 RPL3L DTNBP1 DNAJC27 TNRC6B C6 GAS2L1 GRIA3 PRX EPHB1 OR6B2 OR6B1 ITPKB FZD9 DEPDC5 HELQ HIPK1 CATSPERD KIF3A SCML4 ARK2C HEPH MAGEB16 CHD9 HFM1 VIT F13B CWC22 ADAM2 SLC24A3 PLEKHH1 CNGA2 SMR3B TMEM132C CALCR SDE2 IQCF5 SLC9A4 ATCAY SLC35E2B PHF2 LMNB1 ACSS3 TENM4 CHD4 CCDC15 RAPGEF3 ARL6 GRM2 RGS12 TGM1 QSER1 NLRC5 ZFP14 CCR8 TATDN1 ASCC3 IL18R1 CEP41 STAG3 PDS5B OR4C11 KNTC1 SLC7A13 IL16 SCUBE1 C4orf46 MYO1A GRM1 KCNA3 SHPK ATP11A SRCAP LNX1 TCL1A ASB11 CFAP73 TIE1 DCANP1 NFKBIB PWWP2B SEMA4D MAP7 DOCK8 RNF17 CYP1A2 OR51T1 C21orf91 QRICH2 SPZ1 ASH1L MAS1L PLXNA1 TRPV3 MCM3AP MC3R FTMT EPX ZKSCAN1 MUC1 ADAMTSL1 SFTPD BRSK1 DNAH9 ANKRD36 AZU1 VPS13B IL17A CARMIL2 VPS13A KCNJ13 OR4K2 FBXO31 CLCNKA DMRTC2 SCD5 TEK TBC1D31 PRSS48 AP1M2 WDSUB1 LCE3A TSPAN32 TRHDE NOTCH1 SHISA9 LOXHD1 RAPGEF5 AMBRA1 KANSL1L ENTR1 DDX60 GALNT1 ABCC1 GPS1 C2orf69 E2F3 CNR2 SF3B1 POSTN MC2R UNC13C EPG5 SDR16C5 IFIT1 ARNT2 ZNF91 KRT78 IDO2 PP2D1 GABRA2 BMX BTBD8 TRPM4 CHRNB3 OR10G3 SERPINB13 ACSM3 CHRDL1 NAV2 NFE2L2 LIPI PATL1 FAT3 ABCA13 RBM26 LRGUK MLC1 AKAP9 PLD3 FBLN2 PATJ SNX2 POMP OR5M9 HSF2 MYBPH SPTB FAP STAT4 CCDC42 KRABD2 SPRR1A SAXO6 AFF1 DSCAML1 EEF1A1 CFAP20DC CADPS2 CA10 NOS1 GATA6 UTP14A GPR162 GIMAP8 NKG7 TAF8 PGM2 OCLN SRRT SIGLEC8 OR4P4 MYO1B TMEM61 HS6ST3 INTS8 MYO9B ANKHD1 CSRP1 OR52B6 LENG8 SAMD7 NOBOX USP50 RNF146 ASAP3 C1QA ANTXR2 ABCA5 USP43 AFAP1 RIF1 IRAG2 SAMD9L BDKRB1 NRK MYF6 FBN2 LIAT1 AQP10 AADACL3 GJA5 CACNA2D3 COL12A1 SERPINA7 SLFN11 EYS LAMA2 ACVR1C TAPBPL SCN10A ARMH1 ARRB1 GPRASP1 DMXL1 RHOBTB2 LRRC24 CCL19 RNGTT OR8I2 TSKS PTPRQ LIMK2 FUNDC2 THEMIS AP1AR APC C7 ELSPBP1 TFB2M TENT5C TTBK1 CWF19L2 STEAP4 ZFP57 TAB3 STN1 GRM3 GGA2 VAMP2 FAM185A MYO18A MYH11 ZFYVE19 PPP1R13L IPO4 PNPT1 RIMBP2 EML2 SIGLEC1 ANKRD13B MYO1G RB1CC1 AFP TRMT2B ZNF302 ABCA9 CLASP2 SLC9C2 KRT5 PROSER1 SLC39A12 BTBD7 KIT FIGNL2 ANKMY2 DYNC2H1 LSM14A OR1A2 PRUNE2 MYH1 ITPRID1 PLK2 DTD2 PER3 TAF1B WHRN CAVIN4 IDH2 CDH4 ABLIM3 ATXN3 DICER1 LYST GRK4 PNLIPRP1 ATE1 MT1X PTPRC PCDHA7 RPS6KL1 CD93 RBFA CCSER1 KIDINS220 EMILIN2 SUN1 ADAMTS17 PTGFR PDE4DIP FLRT2 OXCT2 CACNA1B SMARCAL1 WDR3 SREBF1 NRAS WDFY4 MTOR TGM6 DPY19L3 A2ML1 CSGALNACT2 ANKRD12 DIAPH1 PIEZO2 C3 SYT10 OR4C6 MYH4 PNRC2 PEX5L EPS8 TDRD6 RPUSD3 ACOD1 ITIH2 KDM1B THSD7B ARID2 CPSF7 TP53 NEK1 PNPLA1 CCDC196 WWP1 CELSR3 TMEM106C PODN LTBP4 GMNC CNOT1 ZNF571 ADAMDEC1 HACL1 CSPP1 RSPO3 CSMD1 CD163 TUBGCP2 CHST4 ASIC5 LIN7A CMYA5 LRP2 UTP20 RPS10 PSME3IP1 OR10W1 ARHGEF5 ASIC1 LRRIQ3 CPS1 KIF5A ERICH3 SPINT1 UTRN WDR45B CLCA4 CIAO2B DHX29 TIA1 ADGRE2 OR1N2 DSP TYW1 INF2 MIS18BP1 TECTA TRPM3 TXNDC11 SON TTC27 PZP OSR2 MUCL1 ADAMTS9 PRKG2 LRP6 PIK3R1 VPS16 VNN1 OR8D2 PER1 NLRP5 KCNN4 WDR19 CDS1 DUSP9 ZNF592 CEP290 FZD1 AMOT HPGD PLCZ1 ERCC8 TSPAN2 MATR3 ACSM4 EBF3 UPK3B TRIM2 ENG C9 TRPV4 PCDH11X MAP3K15 COL6A3 SULF2 TREM2 NUP62 LIMD1 KRT20 OVCH2 ADAMTS19 HSPBP1 GBP7 CHN1 PID1 CNBD1 ST7 SYT4 KRTAP4-1 POLA2 RNF32 OR8K1 CEP89 CDT1 MAGEB6 ACTN3 DRGX FAM193A CBLB CCDC57 RBMX SHROOM2 LDHC LPAR2 C8A ZPBP TMTC1 GRK2 TENT5D KLHL4 PTCHD3 EGR3 LFNG CACNG1 TEAD4 MX1 GCM2 IFT88 LGR6 OR8J1 STK39 CEACAM20 SLCO4C1 FNDC1 CXCR2 OGA IL17RE TMCO6 SMIM21 DOCK9 FAM194C OAS1 DLG1 ZNF292 FAT4 EIF4G2 CNTN5 FBN3 VPS11 SCN11A ZNF878 ETS1 PDE8A PPARGC1B GATA3 DYSF CYP4A11 TSPAN1 HEPACAM2 IQCF2 ITPR2 ESRRG METTL21A MTMR12 ZSCAN16 PCDHB8 GFI1B PNMA3 PCM1 DGKA PCDH20 PRG2 MYO10 LMO7 FUT9 CSMD3 RAG1 MED12 COG4 BNIP5 SIPA1L3 USP31 ZNF106 TMEM215 SATB1 SLC24A4 LY6H ACSL4 BPI SH3PXD2A FHIP1A ADGRL3 SPDYE4 MPRIP DNAH8 PRKCG RP1 SMARCD3 TRIM42 ZNF775 ORC2 TAF1L MCCC1 GP1BA PROP1 DNAH17 DOCK10 P2RX3 SENP7 NICN1 MIMS1 LCOR CELF3 IQGAP3 NDOR1 ABCC4 RYR1 ADGRV1 KSR2 NOTCH4 SYTL4 ZFYVE26 RNF145 GFER PLCB1 AKAP8 PJVK LRIF1 KCNB2 KRT77 DUOX1 NT5C2 CYLC1 ERN1 ARMH4 NOTCH2 ARHGAP11A SLC7A8 ADAM20 IFT80 KCND2 NR1I2 INPP5F SETD2 RCC1 BEND2 PLXNC1 DGKB OR6C76 MCOLN2 USP26 TSHZ2 KCNC2 DOCK5 ERBB3 ADGRF4 OR8J3 TAT EGFLAM TREML2 DNAJC2 CCPG1 SORL1 KRT38 SHKBP1 ZNF12 IL13RA1 TBC1D8 SULF1 EFCAB12 RCAN2 SLC9C1 TENM2 OR2H1 ADAM22 SEC14L1 CACNA2D4 KIF4A NOL11 SEC31A IDH1 KLB CFAP47 ASCC2 AVEN MEGF6 HLA-DOB ZBTB38 KYAT1 ASS1 GATA4 SACS ADAMTS13 DCD KRT1 AHR RANBP2 ZNF473 ZNF470 ACP4 GMCL1 TUBGCP4 EXOC6B CNTN3 DDX27 SCN9A JARID2 TTN TBL1XR1 DNAH11 CYP2A6 KNL1 ORC1 PAK2 NEDD4 OR2A12 USH1G LRRN3 MADCAM1 HMGCLL1 TMEM200A CYP4X1 SPTBN5 ZBTB11 KCNK13 HMCN1 LAMC3 ADGB NOS2 LY75 BTG3 IL12RB1 NPAS3 KCNH1 ACTL6B CNTN2 VWA3B ZCCHC2 PPP1R35 RERGL MVB12B RINT1 SOAT2 PRSS12 RANBP17 FSTL1 TOMM7 BRAF UBALD1 TDRD7 BRCA2 SLC4A11 ORC3 FUT8 OR6J1 OR6K3 ZC3HAV1 ATP5F1A BMP8A IRAK3 OBSCN WDR62 STYXL1 ATP10B NT5DC4 JPH1 SCNN1A PIGB GPC4 FAM216B NR4A3 RIMS1 DPH6 AOX1 NRAP KIAA1671 GRK6 TRIM38 KLK3 CD177 PARD6G SETX MED23 RYR3 IFRD1 ELMO1 TRIM54 KRTAP24-1 NEB TRPC4 M1AP TPO PDZRN4 FGA OR1S1 SVEP1 FAM234A BICC1 SPMIP7 NDP CEMIP2 LHB SPTLC3 METTL24 AKR1C2 TCHH OR4S2 TRA2B FREM1 GPR83 PCNX1 KLK9 PHKA2 LRRC28 SP140 HHIP ADAMTS18 TRIM58 TRPM5 HSD17B1 LRRIQ1 CEACAM18 SH3TC2 CDHR3 SNRPD2 CTBP2 DEFB135 CHSY3 NLRP1 PEAR1 SIAE GTF2E1 OR8K5 PEX1 GXYLT1 SERPINB4 LGI1 TCEA3 ZFP82 XAGE3 CHST5 BZW1 KCNK2 TNFSF14 USP34 HLA-E KRT15 FAM3C TPCN2 MKI67 ATP5PO NAA25 AK9 PIK3CG MYRFL NUP93 ACY3 ATP1A1 NIPAL1 BOC ALOXE3 IKZF1 DAPP1 KRT28 DNAH10 NXNL2 RSU1 PSMB3 PTPDC1 FAM110B DZIP3 ZZEF1 TMEM39A GPATCH8 PCSK5 OR4M2 KLC4 NDUFB1 PALM3 LAMA3 SIRAL2 CD163L1 MYO19 ZBTB8A UBAP1 MARCHF3 PLPP7 TIMD4 CST1 CHD6 OR9G4 NF1 LPIN3 SLC15A2 DCHS2 ARHGEF4 OGT PANK3 FGF12 GJB7 ERBB2 WDR47 PLA2G7 SYT14 FLG KLHL10 SLC23A3 OR5M1 INSR CRISP1 EPHA5 ADAMTS12 FZD7 DNAH3 UBE2D2 ZNF416 FRAS1 GSDMC DNAAF5 PPARA NAPSA ADAMTS4 HTR4 CDH17 CELA3A ESM1 TSPAN6 BICRAL FKBP9 MAOA KRT2 VSTM2L MELTF MAP3K20 TET2 HTR5A OR4A15 ILF3 ERO1B RBFOX1 MET SPATA22 NELL2 IL1R1 CLOCK RTN1 RCAN1 LYZL4 CLIP1 GASK1A AGA ABCA6 DLC1 BRCA1 RC3H2 WNK1 PHF1 BRD9 XPO1 MYO1E PTPN7 SPATS2 ABCG1 DYRK4 ANTXR1 VPS35 TANC2 RASEF PRICKLE2 IL36G ZNF726 OR4C16 HSFX1 RANBP6 FGF10 ADGRB2 ZSCAN22 CHRNA9 TRMT11 SLC30A2 NPC1 SIGLEC16 IRF2 PLXNA3 RHAG TAB1 PLEKHO1 ADGRE3 HTR3E SEZ6L2 DCDC1 MYO6 SNAI1 CDK15 FPR1 LMOD3 TRPA1 IGSF10 SRL DND1 ZNF584 PPA1 H2BC1 ASB4 LIPN PPP1R21 AP3D1 SLC22A25 ARID1B MYH2 C6orf118 ROBO2 NHSL3 UBXN6 ZNF793 GIGYF2 RASGEF1C MFHAS1 USP13 FAM124B EPB41L4B KCNK18 CYP4F11 FHL5 CTSE IL17RB TP53BP1 TRIM5 CCT8L2 PDILT OR52N4 XDH VAMP3 ADAMTS2 ABI3BP UNC13A USH2A A4GALT FRMD6 TDRD9 MAST2 CDH24 KCNJ12 GTF2IRD1 SP100 MTNR1B ANK3 RIMS2 OR6K6 MDN1 NARS2 SOBP DDX20 FBXL4 NUP153 ANAPC11 ABCA10 TMEFF2 COG6 SCN3A SEL1L3 DYNC1LI2 PLEK AASDH LRP10 RTKN2 CAMK2A MOB1B RBM15B OR2B3 KATNB1 N4BP1 CLSTN2 SVIL TUBA3D DHX34 RASA1 KRT222 DNAH7 HRNR PDE1A SDK1 KLK15 SERBP1 MBNL1 GDF15 NHP2 TRIM72 ZNF322 MUC15 FRMD3 SEMG1 RNF112 SPATA31E1 ARFGEF1 OTOP3 PARP4 RBMXL3 SLITRK5 MEMO1 F8 TRIM52 HYDIN SATL1 PTCHD4 DMRT3 OR4F6 GRSF1 ZCCHC12 AHCY HARS1 LONRF2 MLLT10 CCDC88A COL3A1 RTKN ZFAT MPP4 SHOX2 PPP1R9A CLPTM1 RNF213 RAP1GAP2 MXRA5 DTD1 SH3KBP1 DCLRE1B CPAP SAMD13 PKHD1 ACSF3 GPR32 CDC27 FYB1 EGFR ZSWIM3 GRIN2B SYT16 KMT2A CRYL1 PDGFRL ACSM5 TMEM198 VWA3A RAET1E MICAL3 ZSCAN32 ESR1 PLG HEATR1 SNPH ROPN1B GDPD4 ERN2 PDE4D COL14A1 SLC5A1 HTR2A CAD CEP295 MINK1 MTFMT KIF5C NPHP3 MUC3A PCSK2 TMCO5A CLEC1A ALDH18A1 XRN1 CFAP221 THOC2 BTNL3 CUBN SLC49A3 KEL ASXL1 OR2T2 CHD1 PLEKHA5 COL4A4 PHF19 API5 CIZ1 IL32 SACK1A FSCB CDC5L GOLPH3 UBR4 C4orf50 CEP126 ZNF423 TSC1 ZNF596 PHLDB1 ZNF395 NME7 PRRC2C DSG3 KCNA4 ADGRG4 COL4A1 INO80D ING2 GABRQ LRTM3 METTL21C MRE11 MAP2K3 GUCY2C DGKZ MRPL39 TEAD3 PKHD1L1 LRRC15 ALDH5A1 PLXNA4 MYH14 PCDHB12 PIK3CA PIH1D1 GNL2 ESYT1 RPP40 SLC12A7 CNTN1 DOCK7 ZBTB33 PRPF6 BACH1 ZNF541 RIPK2 CES2 DNAH5 BTBD1 GRM6 WDR49 PRR12 TMCO4 SCN1A MBD2 OR8D4 HAT1 EZH2 ZNF667 BPIFC FAM81A OR10V1 JPH4 PPP2R1A PRPF40B DAB1 MORC3 GABRA6 HOXB5 ATM TMEM150B PHF3 DNAAF4 DAZAP2 PDGFRA NDST4 RNF148 JUP GFAP TRAK2 CRTAP MRPL55 BMP4 EXOC8 CRISP2 TMC2 ATP1A4 CASR POU4F2 ATP6V0A2 KLK11 PPP2CA TBC1D2 TES ABCD1 CACNA2D1 TUBA8 FNIP2 ZNF274 SCAPER CS FYB2 ZNF284 ZNFX1 HS6ST1 PMS2 GLI1 ST6GALNAC3 DNAJC13 CLEC4E OR6P1 NCAM1 GRIN3A EFCAB7 STK10 GPRC6A DNAJB7 NLRP2 RBM39 ATP2B1 TYRP1 KLK10 MIB1 ZC3H6 PCLO TCF4 OR8B2 FASTKD3 PDE8B RB1 PHLDB2 PRR15 MAN2A1 OR4D9 AGBL3 TGFBR1 CCDC158 EPB41L3 SPTA1 ADRA2A LMO3 LRRK1 ZNF616 GNAT1 SACK1H OR5D14 MYO16 PTPN14 CFB CLCN1 CCN5 SAMD8 RPL23 NUDCD2 KPNB1 GABRB3 VPS13C PCSK6 PRB1 TRIM3 R3HDM2 KIF27 TMPRSS11E RPS6KA6 NLRP11 DNAI4 ITM2C ABCA1 UGT1A6 MYOC HIC2 ABCB1 STAM2 VANGL1 MARCHF1 ACP3 CREBBP TAAR1 CEMIP CES1 LRP1B PFAS CYP8B1 ICMT ARHGEF17 SPEG GRIN2D HHEX WNT9A HHIPL2 LARS2 DENND4C NMNAT1 COL6A5

Column: oncotarget-05-1452-s001.xlsx-TS4_All_CNA-Unnamed_2
Caption: samples collected at the Preston Robert Tisch Brain Tumor Center at Duke University (Supplementary **Table 1**)
Genes (388): CRELD1 TMEM212 PRCD PSPH INHBE CRYGS RASL11B UNK SH3BP5 IL17RC WBP2 CPM TTC14 DGKB IFNA21 ARMC7 ANKRD28 PTPRB FBLN2 PTGDR2 REST IL26 LLGL2 EVPL NOA1 TMEM165 ACKR3 MLLT3 UTS2 MTAP SCFD2 POLR2B BRK1 NMU ZP4 IFNA17 CEP135 MARVELD1 LGR5 ATP11A LANCL2 PEX1 KLHL24 TAMM41 LRRC19 SLC9D1 FETUB EGFR MCF2L2 TADA3 MIF4GD HACL1 SLC6A11 TNIK CDK3 HACD4 SEC61G TRA2B CA6 ITGB4 CYRIA PPP1R15B CIDEC TPH2 IFNB1 PRRT3 WASHC2A CAAP1 GLIPR1L1 SLC6A1 RNF157 PDGFRA USP46 SPATA31A6 CLOCK PIK3C2B ARPC4 LRRC31 F10 OXNAD1 IFNA8 IRAK2 RAB3IP GOLT1A VSTM2A PLD1 SYN2 TSEN54 MSGN1 MRPS17 SAXO6 NLGN1 SLC2A2 CDKN2A AGAP2 NAP1L1 IFNA5 SPMIP4 IFNA10 TUSC1 MRPS25 UNC13D KCNS3 TMEM40 TBC1D5 ECT2 ZC3H11A ATP23 IFNW1 LRRC10 KCNMB4 ATG7 IFNA14 SLC45A1 KNG1 NIPSNAP2 TMEM43 KDR LNX1 FRS2 MXRA7 FXR1 KIF5A IFNA16 PROZ EXOC1 SAP30BP ZFC3H1 CYGB IFNA7 FANCD2 F7 SLC25A33 H6PD SLC2A5 SLC2A7 DCUN1D2 ZACN ATP4B PARK7 SPSB1 IZUMO3 RAP1B MAP3K13 CAMTA1 TSPAN8 B4GALNT1 SMC6 C3orf70 PER3 CRACD CNOT2 NAALADL2 MYRFL ATP2B2 CCT6A RPL39L IFNA1 DTX3 ERRFI1 QRICH2 VAMP3 MYCN MBD6 PAWR GGA3 UQCC3 IFNG ZNF639 TEK IFNA2 GPR157 BTD ETV5 PLAA IFNA4 MRPL38 OSBPL3 CCDC39 FIP1L1 MGAT5B GLIPR1L2 SEC13 NT5C CASKIN2 NAV3 RFTN1 OS9 GSX2 FANCD2OS PTPRO IFNA13 XPC TNFSF10 CAMK1 GALNT15 BEST3 PPARG SUMF2 GNB4 ATP11B SLC35E3 VPS8 NCEH1 SMIM5 FOCAD THAP2 ZNF716 FAABTP ZNF713 RPL32 RBSN PLCL2 PHC3 KLHL9 EIF5AL1 TBC1D15 FGD5 IGFBP7 GRIP2 AASDH METTL1 HDAC11 TRIM47 GLIPR1 IFT74 RAB21 SPATA16 DDIT3 KISS1 LIPH RAF1 H3-3B KIT CCT2 AVIL HOPX IFNK HRG PRKCI RPUSD3 VHL PIK3CA DAZL ELAVL2 SRP72 NR2C2 LRRC34 CCDC174 MARCHF9 TMEM255B CAND2 FBF1 TMEM201 CTDSP2 EHHADH CYP27B1 GRTP1 UBE2O CDK6 NUP107 PLEKHA6 ARHGAP9 PCID2 KRR1 MYO15B KCNC2 PIP4K2C IL17RE TIMP4 IFNE EQTN DUX4 ERVW-1 ADPRHL1 PDCL2 LINGO2 TFDP1 LAMP1 SEC62 ACTL6A OGG1 GPR160 SEPTIN14 TSPAN31 LAX1 USP13 DMRTA1 MDM4 RYR2 EXOC7 SPINK2 SLC16A7 ATP2B4 GALK1 ARL9 ENO1 CHCHD2 LRRN2 MCF2L GALR2 NUP210 DPH3 JAGN1 TSFM DCTN2 SLC6A6 YEATS4 GRB2 MRPL47 NUP85 RERG DCUN1D1 VOPP1 MCCC1 VGLL4 SRD5A3 RASA3 GHRL AANAT HRH1 METTL6 REN LSM3 SOX13 EPS8 FNDC3B PAICS GLI1 FAM133B CAPS2 GRK1 VSNL1 IFNA6 TSEN2 CHIC2 CAPN7 EMC3 PTPRR SLC25A19 ZNF479 C9orf72 IL22 NPVF LRIG3 FAM194C TATDN2 TMEM94 INHBC TUBGCP3 MFN1 EEF1AKMT3 SPACA7 AKR1D1 WNT7A CYCS GAS6 B3GNT5 PPAT PHKG1 KCNMB2 IQSEC1 TBL1XR1 MDM2 SPHK1 CDKN2B MKRN2 TBCCD1 COLQ CHCHD4 KCNMB3 TTLL3 ETNK2 RHBDF2 SNRPE RBM48 LYZ RECQL5 CDK4 RAD51AP2 EAF1 RFC4 TNFRSF9 PARL CUL4A MOB3B MYNN GEN1

Column: oncotarget-05-1452-s001.xlsx-TS4_All_CNA-Unnamed_4
Caption: samples collected at the Preston Robert Tisch Brain Tumor Center at Duke University (Supplementary **Table 1**)
Genes (374): TUSC1 XPC GHRL MARCHF9 SPSB1 IFNW1 KCNMB3 IRAK2 EXOC7 NPVF SEC62 IQSEC1 RAP1B KCNMB4 COLQ CDKN2A MYNN CDKN2B CHCHD2 RFC4 KCNMB2 TBC1D5 REN CRACD KRR1 ACTL6A AVIL TMEM43 KCNS3 FAABTP NT5C SMC6 UNC13D EVPL RPL32 OSBPL3 NAP1L1 IFNA8 CYCS ERRFI1 USP46 ADPRHL1 LIPH PHC3 PPP1R15B DGKB SLC35E3 RYR2 EAF1 MRPL38 PLEKHA6 YEATS4 CAPN7 FETUB NUP210 IFT74 MSGN1 INHBC AKR1D1 NCEH1 B4GALNT1 IFNK DCUN1D1 SLC2A7 CIDEC SLC9D1 IFNE MIF4GD SPHK1 ATP11B GOLT1A IFNA16 MBD6 LRRN2 GPR160 MTAP TSPAN31 IFNA5 CHCHD4 LGR5 MRPL47 FRS2 TRA2B CYRIA RASL11B IFNA1 EEF1AKMT3 DMRTA1 EXOC1 CTDSP2 PIP4K2C SPMIP4 LRRC34 CUL4A TSEN54 SPACA7 C3orf70 NUP85 CNOT2 ATP2B4 KIT CLOCK NR2C2 FGD5 PARK7 METTL1 TTC14 LRRC31 TPH2 SUMF2 H6PD CCT6A RBSN PIK3C2B GLIPR1L2 AASDH IFNA10 EQTN TNFRSF9 PDCL2 MCCC1 CASKIN2 TSPAN8 CAMK1 KLHL9 PPARG SLC6A11 ECT2 TRIM47 ATP11A SEPTIN14 SRP72 TAMM41 EHHADH SPINK2 GRTP1 AANAT USP13 PRKCI ZC3H11A FANCD2OS VOPP1 UTS2 LLGL2 ATP4B IFNA2 CHIC2 WNT7A MCF2L2 CAPS2 MLLT3 GSX2 ZP4 RASA3 NMU IL22 EMC3 TBCCD1 TSFM FBF1 MYRFL PTGDR2 GALR2 FBLN2 RAD51AP2 GAS6 RECQL5 PLD1 CCT2 MDM2 MCF2L LRRC19 MARVELD1 PTPRB DDIT3 RERG SLC25A33 PLCL2 GALNT15 EGFR FXR1 TMEM165 LRRC10 HRG ENO1 PCID2 SEC61G SLC2A2 VSTM2A IZUMO3 ZNF639 CA6 LAMP1 GEN1 RAB3IP PRRT3 PDGFRA CDK6 SNRPE RAB21 RNF157 CYGB LANCL2 PRCD PTPRR TMEM94 EPS8 GRIP2 DPH3 IFNG AGAP2 KIF5A NIPSNAP2 IL17RE OGG1 SLC6A6 ZNF716 ACKR3 NAALADL2 LRIG3 TMEM255B B3GNT5 F7 CAAP1 GPR157 TIMP4 TATDN2 CRYGS ATP2B2 PSPH H3-3B VPS8 ZACN GLIPR1L1 MARS1 UBE2O IL26 SAP30BP ZNF479 PEX1 OXNAD1 UNK SPATA31A6 IFNA6 UQCC3 MXRA7 MAP3K13 RAF1 INHBE MFN1 RPL39L GRK1 ZFC3H1 TADA3 PTPRO METTL6 JAGN1 TNFSF10 ATG7 SLC2A5 HOPX PROZ GALK1 VGLL4 CPM VSNL1 NUP107 LAX1 SLC6A1 KNG1 FANCD2 ITGB4 GNB4 PLAA KISS1 HRH1 TMEM201 ETNK2 SRD5A3 ARL9 IFNA21 FIP1L1 MKRN2 SH3BP5 WBP2 PAWR IGFBP7 CAMTA1 DTX3 TSEN2 MDM4 NAV3 BEST3 KDR SLC16A7 ZNF713 SYN2 VAMP3 LNX1 SPATA16 PHKG1 QRICH2 PARL ARHGAP9 RFTN1 DCUN1D2 FAM194C ANKRD28 ELAVL2 SOX13 RBM48 TBL1XR1 THAP2 NOA1 PAICS HACL1 SMIM5 SEC13 KLHL24 C9orf72 OS9 PER3 MYCN GRB2 TMEM212 F10 CPSF6 SLC25A19 HDAC11 REST DAZL GLIPR1 HACD4 DCTN2 ARMC7 TBC1D15 TTLL3 RHBDF2 TUBGCP3 SLC45A1 IFNA7 KCNC2 SAXO6 SCFD2 TNIK FOCAD LINGO2 TMEM40 TEK TFDP1 IL17RC LYZ BTD CEP135 CYP27B1 GLI1 PIK3CA MRPS25 CRELD1 NLGN1 LSM3 CAND2 IFNB1 MOB3B MGAT5B GGA3 ATP23 PPAT CCDC174 POLR2B FNDC3B VHL CDK4 RPUSD3

Column: oncotarget-05-1452-s001.xlsx-TS5_Validated_Sanger_Mutations-Unnamed_2
Caption: samples collected at the Preston Robert Tisch Brain Tumor Center at Duke University (Supplementary **Table 1**)
Genes (46): ACP3 MUC4 LIAT1 ABCA13 TOMM7 NEB CACNA1B PTEN KCNB2 LAMA1 ARHGAP5 PDE1A CYP11B1 RYR2 NF1 LRP2 IDH1 RC3H2 MUC16 TRIM5 PIK3CA PCLO TP53 CEMIP2 SAXO6 NOTCH2 NOTCH1 ATRX PMS2 DSG3 PIK3R1 EGFR RAPGEF5 DNAH3 CSMD3 TTN GABRB3 ACSM5 KDR APOB HYDIN PROSER1 ADGRG4 TSC1 RYR1 USH2A
